Source: Rummagene, which extracts columns of genes from supplementary tables. Genes are given as human symbols even where the study used another organism, and not in the table's order.

Genes (9): UCHL1 APOE MAPT HNRNPA2B1 UBQLN2 PRKN PINK1 SNCA APP
Column: fnagi-11-00231.nxml--Unnamed_0
Caption: of expression on the same TCGA cohort (Ceccarelli et al., 2016). We summarize in **Table 1**  Correlation of the expression of different neurodegeneration-related genes with the clinical evolution of gliomasAlzheimerAPPMAPTAPOEParkinsonPARK2PINK1SNCAUCHL1ALSUBQLN2HNRNPA2B1

Paper: PMC6736573
